Paper: PMC11647408
Gene lists read by software from the paper's tables and supplementary files (Rummagene). Names were converted to human gene symbols, whatever the organism studied; row order is not kept.

Column: jast-66-6-1109-suppl2.xlsx-S4-Unnamed_13
Genes (2439): SGTB, CAMTA1, SLAMF8, LRMDA, KLHL15, SERPINB11, NFIL3, ZNF274, CARMIL3, NPHS1, GAS6, CPEB1, CDH20, MAP1A, SPP1, LYNX1, FN1, C2orf66, ARMC12, FSTL1, SLC6A8, INSL3, STC1, TMEM255A, GLP2R, PAK6, TYRO3, ADGRV1, ATP1A2, WFDC1, DOK7, CUX1, ENGASE, PTPRCAP, SAMD5, DNAI1, HAPLN4, MND1, DIRAS3, CLMP, CENPS, LIPC, ADD2, NR1D1, GAA, KIF15, CLEC3A, SLC25A28, PRXL2A, ERMP1, CCDC82, CDCA3, MCM7, WNT6, PCSK1, CKAP4, OPCML, LSAMP, UNC5C, OTOF, ADIRF, KATNBL1, PCLAF, HBB, DNM3, CDCA8, ANXA6, CERS6, ADAMTS14, VASP, MYH13, ATP1B2, NXPH3, PLCG2, KLC3, ZAN, LRRC59, SNCG, N4BP3, ANKRD33B, SLC7A9, FDXR, NXNL1, GPRASP2, KCNE4, SNX10, SLC6A17, PPM1H, SEC16B, ANO9, SERPINB9, SLC5A12, LCP2, DDX50, NEBL, FIBIN, A2ML1, HEPHL1, CACNA1I, SYTL2, SSPN, SULT1B1, IL17RB, TMEM213, TNNC2, PCDHB1, SCN5A, ZNF473, PDGFD, SLC68A1, ATP13A5, CMIP, GLDC, SLCO4C1, KRT5, SLC35F3, TMPRSS4, THBS4, CLGN, SERPINE1, NR4A1, PPP1R14A, CDH16, ALDH4A1, GRIN3A, CACNA2D4, FAM162B, KLF9, ADA2, MGAM, PIP5K1B, SLC7A8, RFESD, MARCKS, MCM5, LRRC49, SNTB1, ENDOD1, ARHGEF4, CCND1, SVEP1, TRPC6, PI16, CHTF18, SGK2, EFEMP1, GABRR2, CLSTN3, PMFBP1, VGLL1, KYNU, ATG4A, FSTL4, DLC1, RXFP2, EMB, ANKRD2, CCL14, PCDH9, ATP10B, SLIT1, LZTS3, EPHB1, VSX1, OLFM2, KDELR3, HOXC5, HIP1, CHST11, TMEM59L, MMP7, S100A5, KCND1, SERPINE3, GYG2, LINGO3, ID2, TTC39A, OPTC, PTCH2, C1orf94, MMP23B, F2R, OAS2, CDC25B, MEDAG, VXN, KDELR2, ABCB11, ZEB1, SLC13A2, COQ8A, TMEM72, SP6, RUBCNL, GDF11, ITGB3, WSCD2, VIL1, CDH17, SLC29A2, FKBP10, DAO, BHMT, MYL9, DKC1, CCL21, SAMD12, JAK2, LOXL2, SLC2A10, MYH3, TROAP, H2BC7, PRRT3, OSTN, CYP17A1, CLEC4F, HNF4G, CHAD, C3orf18, MYLK2, PDK4, NTSR1, KPNA7, GRK7, MMP17, SHISA2, SPACA6, EIF4A1, MYO1B, SULT2A1, BMP5, ADRA1D, SCNN1B, E2F8, PLEK2, PTPN7, SPNS3, GDPD5, SHF, ERBB2, MVB12A, DACT3, SGO1, CHST4, PRKCG, HMCN1, UNC13C, BEST1, SH3TC1, PTH2, SEC13, NDUFB5, PTPRD, CTNND2, FGR, KIF14, ALPL, GYPC, ADSS1, ACKR3, B3GLCT, CLDN8, TNS4, ZAR1L, CHL1, TMCC3, SERHL2, FRMPD3, DDX4, CAMKK1, TAF7L, ISLR2, SLC45A3, CA9, SLC6A2, VNN1, SOD3, ADCY8, SLC27A1, P3H2, GALNT9, DPEP2, SLC43A3, SP4, TMEM100, ADAM11, GASK1A, TMPRSS7, COL16A1, EPN3, SLC8A3, DAGLA, ZNF174, PAK1IP1, EME1, B4GALNT3, SSR4, KIF20B, PTGS2, NQO1, KIT, MCIDAS, COL26A1, ZMYND15, C10orf90, BGLAP, LIPG, TRABD2B, IL17RD, ZNF488, GFPT2, ANLN, CENPN, COL5A3, TMEM98, ERN2, DNTT, RARRES2, PPP1R16B, KCTD17, NTN5, TMPPE, RASL12, LGALS3BP, ANXA9, RNF144A, MROH2A, TGFBR1, PABPC1L, GCNT3, BARX1, SERPINB2, DEPDC7, CYP2F1, SNAP25, SLC17A1, CYP4B1, RHBG, CCN5, FKBP14, KCNC4, ZNF239, PAEP, C1QL3, AIG1, CDCA5, PIF1, SYCP2, ARRDC4, ERCC6L, ATP6V0A4, ITGB1BP2, KAZALD1, SPTLC3, C1QTNF12, PAQR7, NHERF1, CECR2, ZNF629, ATP2B3, SHISA7, PLK1, INSYN1, MATN4, CADM3, SGCA, ACTC1, KLF15, GFPT1, MRC1, LAMA1, OR52W1, ITGA11, PDLIM7, COL22A1, ALOXE3, EXO1, TLE2, FHIT, STIL, BPI, CNTN1, ADAMTS4, TMEM63C, LDHB, KCNMB1, TYMS, PLS3, SCNN1A, CHST8, H1-4, PIK3IP1, SMKR1, TACR2, SLC16A6, MMP9, RORC, PLA2G4F, PHOX2A, HCRT, AARD, PDZRN4, ST3GAL5, NAB2, BST2, MGLL, COXFA4L2, CPT1C, NELL2, CELSR3, EHD3, NPFFR2, TMEM71, PSPH, PROC, KCNJ5, COL28A1, ITPRIPL1, TIPARP, CCL28, PDK3, DNAAF1, MINAR1, CRTAC1, HSD11B2, CDO1, AGAP1, IL27, POPDC1, WDR17, TMCC2, MYH8, NDP, ZBED2, TDRD1, APBA1, GRAMD1C, DIAPH3, STUM, GPNMB, KRT85, TCP11L2, SKA1, TLR2, ACSL4, NTN4, EMP1, KRT18, B4GALNT1, LXN, CLEC11A, NPTX1, ZNF185, HAPLN3, SKAP1, CDC42EP3, SNRPE, TRIM36, WT1, GYG1, EFNB1, CFAP43, GLTPD2, KCNN3, H2AC20, PLXDC1, ASPN, WIF1, STRA6, ADGRG6, SLC24A2, LOXL3, EDNRB, ADAM23, COL27A1, SFRP1, NPC1L1, LRRCC1, SERPINH1, KCTD4, SLC17A7, DYSF, STAP1, MFRP, TG, TMEM176A, FGFRL1, S100A6, GNA14, HR, RBP4, CRP, FAM184B, ASAP3, TLCD4, ACHE, TRPM6, CHRDL1, CITED1, PAH, GATM, CD109, RHNO1, TGFB2, RPS6KA2, TARS3, ITGA7, INSYN2B, NDC80, VAT1L, FAM20A, GRIA1, LRRN1, TNC, SNAI2, GCH1, ELL3, GRID1, BHLHE41, CACNA1G, HTR3A, ITIH3, MCM3, GALNT5, IMMP2L, CLDN3, SPATS2, HCN2, STEAP4, TGFB1I1, PBX4, PPP1R14C, RP1, PPIC, SCAND3, HCN1, SDS, OTUB2, CD8A, NELL1, CES1, RAB3C, SEMA5B, NABP1, RBP1, DMC1, CPXM1, MAP2, CEP55, IZUMO4, GADD45G, ACOT7, SDC3, ABAT, DEPTOR, STMN2, CRYM, CKAP2L, CYP11A1, ST8SIA6, LIF, ICAM1, CCBE1, GPRIN1, TMIE, PRDX5, LRRC17, AKAP1, UBE2C, FBXO41, GDPD2, ADCY5, PPP1R21, HTR1B, SPOCK1, MPZL2, ITIH4, SOCS3, NTF4, SYBU, DLL1, SLC27A3, COL14A1, SPACA4, SERPINF2, SPRY1, CHGA, FAM43B, PGR, GAS2L3, SLC5A9, EPSTI1, MFAP2, CSPG4, GUCY2D, SPOCK2, PAK5, CDK1, ARID5B, SLC39A2, CTSC, CCDC34, TAC3, VSIG10, CRHR2, AP1AR, MIXL1, C1orf122, MAP3K20, TP53INP1, IL25, FBL, MGAT4B, B4GALT2, ADAMTS5, PARPBP, VOPP1, CENPF, NEURL1, TMPRSS3, SHMT1, C3orf80, RSPH9, MMP24, DPP3, GRIN3B, ATP8A1, SLC5A5, CRABP2, MRO, LRRC26, SLC35D4, FKBP7, RNF125, AMOTL1, DTL, SLCO2A1, CREB3L4, RGS2, FGG, CFAP95, RNF39, TSC22D3, KLF6, PLS1, SCNN1G, GPSM2, IER3, TMEM61, KCTD19, GORASP1, PDZD4, MTR, FTL, ITGA2, ANGPTL6, ATG9B, QRICH2, RALYL, CAMK2A, RASAL3, EMILIN2, TNFSF11, IGSF10, MCM2, CCR4, H1-2, GRHL1, MMP3, IQSEC3, TM4SF1, PPFIA3, BMERB1, LIN9, PHLPP1, SACK1E, GIMAP8, PRKCE, COL4A2, MSMO1, SORCS1, CD320, ADAMTS2, PENK, SLC25A29, CLIC3, E2F3, TNP2, ZP4, ADAM22, SFRP4, AGTR2, SGCD, DDR2, UHRF1, NAAA, ADAMTS1, TTBK1, CALY, CREBRF, P3H3, CNKSR1, AMBN, ASTN2, CCN2, LIMCH1, ANK1, MYLK, GASK1B, NPTXR, A4GALT, ADRA2B, KRT2, KCNH2, EMP2, MATN1, STXBP5L, ARL9, PKNOX2, SCGB3A1, SLC30A3, FAM167B, NAV3, DLG5, OLFML3, HSD17B1, CLDN4, CERCAM, KCNJ9, F13A1, CPZ, ANGPT1, SLC20A1, SLC17A8, FOXM1, CBLN1, CFD, SH2D1A, CPQ, TMEM86A, STAT5A, TMOD4, ELFN2, COL5A2, RPS6KL1, PLXNC1, RASGEF1B, DUSP8, FBP1, EGFLAM, RTN2, NPR1, DNER, LRIT1, CLIC6, NPAS1, BLNK, FAM43A, BMF, GRIK2, HPGD, SLC22A3, OXTR, MLLT6, TXNIP, NIBAN2, SLC12A2, CUX2, RARRES1, BCL6, SLC1A4, BRINP2, SACK1G, AGA, NCAPG, FRMD5, H1-3, GREB1, RAP2B, RPS6KA6, GTSE1, PCSK9, HRC, PLEKHO1, ICA1L, MYO7A, BDKRB1, FBLN5, ID4, MYOM1, CFL2, KIF21B, TNFSF15, ABCC8, CYCS, XRCC2, SLFN14, ELN, OPRD1, UPK3A, TRIM9, PLAU, LTBP1, PPP1R1A, GHDC, SRPX2, SLC26A4, STK32B, DCUN1D2, CDCA7, CD3D, SYNDIG1, GPX7, GOT1L1, CCN1, DACT1, PPP1R3E, SEC23A, TIMP3, FMNL2, PIWIL2, GALNT17, IL33R, FZD5, GALNT18, MOB3B, GRIN2C, RXFP1, EPHB6, CCNB1, PCYT1B, GRAMD1B, RAPGEFL1, LRAT, TOX2, TIMP1, RDH12, ADM, MAMLD1, ATP6V1C2, TES, ZNF550, IQGAP3, CER1, HOXB8, HES2, PIM1, ABLIM2, TM7SF2, IL33, CYTIP, C4orf46, SH3BGR, C16orf89, MAGEL2, TMEM74, LUZP1, PPAN, TECPR1, ENKD1, FHL3, PTPRN2, CCNB2, GGT6, FBLN7, CLDN11, NUAK2, TBC1D8B, TSPAN11, PPP1R1B, GUCA1B, KCNG2, ZNF202, KCNQ5, MDFI, TPM4, KRT80, ACSS3, PARP1, C2, ADAMTS18, NALCN, ANKRD12, TP53INP2, GSC2, SPTBN4, CAPG, RAB6B, SH3PXD2B, CDKN1C, HERPUD1, RHCG, TPBG, CAVIN2, NPY2R, SLC4A9, DAPL1, SSTR2, RGN, GALC, RHBDL2, CASQ1, EYA4, DEFB1, NGFR, CXCL12, FLRT3, MELTF, CAMK2B, PAK3, RORB, CXCL14, SHISAL2A, CRLF1, CLXN, TYSND1, TGM2, GPC3, SLC15A3, DTNA, GJA1, HS3ST2, MICAL1, CAPN6, HECW1, CYP24A1, TTK, INHBB, KLF7, GCG, CPN2, STYK1, CYP4F8, DIO2, PDE3B, PEG10, SATB1, SEMA3D, ARRDC2, SLC39A4, NTRK3, CENPL, SDK1, ACP3, DHRS3, HEYL, FREM1, SEC14L5, IDI1, CPEB3, KIF4A, KISS1R, APLNR, SLC39A11, ANKRD44, VMA22, GPC2, INMT, ARG1, FSIP1, SCGN, TNS1, AVPR1A, LRRC14B, NPSR1, PCDH17, PROM2, PYCR1, PTPN18, GNMT, PGBD5, ACTA2, P2RY2, CASQ2, PGLYRP3, SH3PXD2A, LIPH, KLHL23, TEX52, PRR7, MICAL3, VEGFD, PAPPA2, H2BC5, CRADD, SERPINA11, PKDCC, DPP4, CHRNA3, SLC7A5, NOXA1, FBN1, COL1A2, SULF2, PSMC3IP, SLC17A9, CPD, C11orf42, TMPRSS6, LGALS1, CDK2AP2, PADI4, NEK2, LPL, OXT, OSTC, NCAM2, AIF1L, SH2D5, NTF3, GSTA4, SLC22A16, STOX1, USHBP1, MMP19, TSPO2, USP35, PRKG1, CRYAB, FLNC, PCSK5, FADS2, SUCO, PRPH, CCDC60, CLCN4, PCSK2, EIF4EBP2, SLC1A3, RASSF2, CHST7, SGMS1, TTC9, PDIA6, CYP26B1, NRGN, CLRN3, S100G, IL20RA, CA4, SYT17, PDCD5, TEX12, CACNA1D, CLDN9, TNFAIP6, AQP3, LTBP4, ADGRB3, FGF12, ME1, DLK2, THSD4, RGS6, ST3GAL4, TSPAN2, LCN9, GRM7, CNTFR, SLC4A7, ITGA9, NXNL2, NRIP1, LRCH2, MAFF, AMBP, GZMA, ABCA4, RYR3, TMEM117, DGKG, IL1R1, ATP8B3, FKBP5, PRSS23, NMU, DPEP1, BIRC5, MGAT4C, CD248, FAP, SLMAP, SLC8A1, VWA2, HMMR, SLC38A4, MCFD2, CLCA4, IKBIP, AHCY, UNC13D, NTM, ADAMTSL5, FAM181B, SPON1, CDC42EP1, PFN1, DGKB, SNAP91, KCNJ2, TICRR, SAMD11, SPINK9, ABLIM3, CNTN5, POPDC2, LOXL4, IL1R2, HSD17B11, ADGRD1, FGFR2, SOSTDC1, IRAG1, POLQ, ANKRD29, SLC5A6, DDIT4L, BOK, MEOX2, MOXD1, CD101, NHSL2, ATP6V1B1, KLRK1, EMP3, HSPA5, RMI1, BHLHA15, EPHB2, ZBTB12, FICD, INHBA, ANO1, USP13, PTPRO, CX3CR1, TDRD6, SERPINB6, EGR2, LPAR3, SLC36A1, PKHD1, AKAP6, COCH, F2RL1, P2RX1, MAPK13, PHF1, OGDH, B4GALT1, ZDBF2, PLA2G4E, WFDC8, ARMH4, TC2N, DNAJB5, CXCL11, METTL1, ISM1, ITGA1, TRIM50, CATIP, S100A11, AIFM3, ST6GAL2, EML5, EFR3B, ATF3, HFM1, RASD2, PRSS22, CKM, TNNT1, HELLS, WNT3A, SDCBP2, TIMM17A, TRPC4, SLITRK5, MYEF2, CD2, SCD, CMKLR1, MT-ND6, IGSF8, TAOK3, MASP2, SLIT3, PITX1, PLA2G7, EFCAB5, MYH11, RNASE10, FMO1, CYP26A1, SLPI, DLL4, SLC29A1, KCTD15, SYT12, APOD, SEMA6D, SIGLEC15, PCOLCE, DNAJC3, FOLR1, HK2, IMPDH1, CFAP144, ENPEP, CD177, STAR, TCF19, FADS1, CEBPA, NOL4, SIDT1, DKK2, TFAP4, TAGLN, CDH23, AK4, MMD, RELT, PBK, MDN1, DRD2, P2RX2, PHF7, FAR2, NXPH1, SYT3, SLC26A3, ADAD1, KRT23, ANGPTL7, PHF24, BACH2, FGL2, PCDH8, MANF, NES, THY1, PLBD1, GP1BA, CEP72, SERINC2, PLIN1, NMNAT2, AKAP5, CCDC190, HTR7, MAGIX, GP2, OLFM4, GSTA1, STC2, CYP19A1, NRTN, CNGA2, CACNG4, CIT, CDH4, KCNG1, DPY19L1, PKMYT1, SPON2, SCG2, ASF1B, CNGA1, MACC1, CNN1, VSTM2B, CCDC80, SEMA6C, TNNC1, NYAP1, DIPK1A, MYCL, TTLL11, GDF5, MLYCD, ASPM, IRS2, HENMT1, IL11, GPT2, CTPS1, MDGA1, ASB16, RAB3D, SH3GL2, THEM5, PEBP4, AZU1, HKDC1, HEPACAM, PTPRT, OLFML2A, CLCN2, BTBD8, CST6, POC1A, GUCY1B1, DNAJC22, WSCD1, LRP3, WDR75, CCNL1, C20orf96, DEPDC1, PPP2R2B, TAFA4, SLC17A4, DHTKD1, VASH1, TPM2, CYP4F22, CARNS1, GJA8, RIMS1, SLC35G1, ZWINT, CUBN, RNF128, ABHD2, GPR162, GCKR, KCNMA1, PAQR9, ACP5, SLC67A1, MCM4, KGD4, IFI6, KNG1, ACVR2B, COL8A1, ERBB4, GLDN, HSP90B1, OR51E1, AMOTL2, OSMR, SLC13A5, RIMBP2, PGLYRP1, RASGRP2, SLC41A2, KCTD5, PHACTR3, COL6A3, KLHDC7A, CGA, PPARGC1B, CYYR1, SPAG4, SLC25A36, SLITRK2, NCAPH, REC8, LKAAEAR1, FAM114A1, SLC26A7, PLA2R1, VLDLR, SOX9, DHCR24, PI15, OAF, NR5A1, TPM1, GCLM, ETNK2, PPFIA4, GPAT3, SOX8, TMC5, C1QTNF1, ALDH1A3, ABCC2, DES, GEM, BRI3BP, CRYBG1, MT3, ANPEP, ANXA13, TRAF4, ADRA1B, DAPP1, IGSF11, PGM5, FBN2, HOXA7, TRPM3, SNPH, RHBDF2, RGS4, AFF2, SCRG1, FHOD3, LRP2, IGFBP2, CD200, TTLL6, H2BC26, CLDN5, AQP9, TNNI1, CHODL, CTF1, SLC7A11, EPHX2, PHF21B, KCNIP4, PRRT4, CDCA2, RIMKLB, IGF1, PHYHIP, GDPD3, FAT2, OVOL1, HAAO, CDH2, PLEKHA6, CNTLN, C3orf70, DUSP5, CBR3, ZBTB46, SLC12A8, RNASEL, PVALB, DLGAP5, TRMT61A, PLK3, MET, MSX2, SAMHD1, CPS1, MMP12, PLPPR4, LRRC39, ADCY10, PLEKHG6, RASL10A, CDH8, RRH, COL25A1, DLX5, GNAO1, PHGDH, ADGRF4, C1orf198, RCAN2, CD44, HYLS1, SLC6A7, ZBTB16, RCAN1, WDR3, SLC2A8, DPY19L2, PLA2G2F, IVNS1ABP, LUM, NCCRP1, CENPA, SGIP1, CALU, PDZRN3, S100A12, DOCK9, MAMDC2, KCTD12, PGP, PRKG2, ADAMTSL3, LMCD1, ARID5A, TMEM247, SLC24A3, RSPO1, CSRNP1, ECM1, PROCR, GRM4, HTR3B, TAF1C, CPLX1, ATF7IP2, WFDC2, ELOVL2, MPPE1, C3, DLGAP1, FLNA, CCNJL, UBE2QL1, GARNL3, UPP1, PRDX4, RASGEF1A, SPHKAP, CCDC134, CA12, SLC25A1, PLCL1, GLB1, ADCY1, SLC6A20, MEX3B, TRPV5, QPRT, NPR3, PMVK, CDON, ID1, FOXD2, EVPL, RASSF10, RGS1, NAALAD2, RRAD, ADGRD2, NECTIN1, PRSS12, PIK3C2G, PLCXD3, CRACR2B, KRT4, KIF11, CAMK4, SLITRK4, KLHL30, S100A4, SEC24D, WDR76, TCF21, CTTNBP2, OLR1, SAT1, MCUB, RBFOX1, RIMS3, COL5A1, CHSY1, ZPLD1, ABRACL, NT5C, CENPU, ACTG2, CLDN1, KCNIP2, E2F7, PSMB9, ISG15, ITK, POU2AF3, C1QL4, SYNPO2, SLC12A5, CENPH, IFNGR1, BARX2, ATF5, COL17A1, PCNA, PRELP, TAFA2, FBLN2, SMS, NDRG1, CDH6, SEMA5A, RSPH6A, PODNL1, SLC1A1, VCAN, LPP, IL34, ST3GAL1, OGN, GADD45A, HOXC10, FYCO1, ADAM28, LBP, C5, WIPI1, SLC27A2, JAM3, TESMIN, OLFML2B, FAM78B, KCND3, AMIGO2, SAPCD2, SLC35A2, PELI3, PLCD1, MAGED1, LZTS1, KCNB1, CYTH4, GPX3, HOXB6, NEXN, LRP4, DTHD1, ROBO3, MST1R, LMBR1L, KIAA1549L, TMEM200A, S1PR3, FNDC1, CLEC2L, ILDR2, SLCO4A1, NDRG4, FOS, FOXL2, CCDC88A, DENND3, ZNF804A, HAO1, IL17D, CRELD2, TENM2, PDE6C, TBC1D10C, KCNT2, ZPBP2, KCNRG, SOBP, S100A2, PTPRU, PCDHAC2, C1QTNF7, MYBPC2, FHOD1, CRB1, CMYA5, NPY1R, INPP5J, BAG2, DAPK2, SERPINF1, BUB1, WNT2, SLC38A11, RIPPLY1, NDST3, INHA, FABP3, EPB41L3, CPVL, GPCPD1, NALF2, ESR1, PCDH10, GATA5, PTPRC, HS6ST2, NXPH2, PARVB, DUSP1, ENTPD2, SLC1A6, FZD10, FGFBP1, KLF5, SIVA1, MYCN, FBXL18, PPM1J, ABI3BP, ZFAND2A, JADE2, CCL2, ABCA3, HJURP, PNPLA6, SFXN3, SMIM18, CRISPLD2, KCNJ18, CCDC3, SLC35B1, GJC3, GNPNAT1, SP7, MELK, PIP4K2C, GPRC5A, FAM3B, HIF3A, ARHGAP10, PTX3, GNB5, GPR37L1, HPS5, GSG1L, PSMB10, ODC1, REXO5, CHPF, FOXI1, PALMD, NRBP2, MLKL, MTMR11, ZFAND1, MYOC, ZNF469, COL1A1, SPDEF, MRAP2, CES3, CNBD2, PLIN5, GMNC, SEMA3G, JUNB, TMEM35A, NEIL3, STARD4, C11orf71, NEIL1, EGR1, SIL1, WFS1, WEE1, PLPPR1, TMEM132A, KANK1, ITPR1, IGSF21, TIFAB, WDR38, RIPOR2, GBA3, MX2, RARA, MS4A10, STING1, EXOC3L4, SCTR, EYA2, ZNF772, SIX4, MFSD2A, CHSY3, FLT4, BGN, PID1, TNFRSF1B, BCO1, PRR11, CNMD, GUSB, FGFR3, CD3E, CHST1, NID2, OAS1, MFAP5, SQLE, ETAA1, CXCR4, LOX, RSPH1, GPR20, KIFC2, CREG1, TMEM269, SRRM3, FRAS1, HMGCS1, THRA, EPYC, DNAJC10, SLC5A3, GPA33, VSIG8, DNASE1L3, LTF, SERPING1, SYT2, FBXO32, SEZ6L2, UST, ESRRB, MATN2, LDAF1, SCEL, DAB1, PACSIN3, KCNK12, ABCC11, NR1I2, LMNTD2, CATSPERB, NTNG1, DHRS7C, MYO1H, SYCP3, MYBPC3, CACNG5, THRSP, TLR4, CCDC28A, ACE, GUCA1A, MEI1, VSTM1, SEZ6L, ZNF133, ARNT2, LDLR, PRKAR2B, LMX1A, SCN9A, SCIN, KIF18B, SPARCL1, VANGL2, NMT2, CHRM3, NEFH, CEP85, SELENOS, HMGB3, PTGFRN, SV2B, H2AC12, CILP2, PEA15, NT5DC1, PRSS16, P2RX7, SLC2A4RG, CNTN4, FST, KCNK5, RANBP1, KCNH4, DPYSL4, HCN4, SMOX, DYNC1I1, COPZ2, FBXO2, FMO2, TMEM150A, MAP3K12, CKAP2, RND3, KNTC1, AOC1, SPHK1, DERL3, RNF182, NME1, SLC19A3, C4BPA, DRP2, NR5A2, NIPAL4, WNT7A, ELAVL3, PLD1, DCLK1, CSMD1, NPTX2, CDHR1, PLPPR5, CNTNAP5, CFAP141, ELL2, LRP1B, MYOCD, URB2, AMDHD1, TMEM237, MBOAT1, LGALS12, BAIAP3, ADAM15, VWCE, TMEM40, GREB1L, KIF1A, HOXA10, HHLA2, ALDH18A1, GDA, NDNF, COL3A1, HAND2, CDK18, ELAPOR1, PKIA, FERMT1, GJA5, MYORG, ART3, TIPE3, EMID1, SLC30A2, DOK5, LHFPL5, DUOXA2, RFX6, FOXA3, TNN, IFT74, CHRDL2, DEFB115, HDC, ROBO2, FAM171A2, SWT1, TEX26, CITED2, TPD52L1, NRSN2, UCP3, CLDN23, ELFN1, BTN2A2, NR2F6, DISP3, ACKR4, CD69, NYNRIN, KLF12, NECTIN4, LENG9, PKP1, KCND2, NIBAN1, THBS2, KIF19, POF1B, TMEM158, BDKRB2, AP5S1, BTBD17, RET, MXRA8, C17orf113, WFIKKN2, AOX1, CD84, DPPA5, IGF1R, PPIB, CCDC166, MDFIC2, RFK, SBK2, C1QTNF6, SPTSSB, DBP, ADAMTSL1, CCDC136, LRRN3, HSF4, CABP7, COL23A1, SREBF2, DSG1, PIMREG, B3GNT9, PPP1R12B, UNC5CL, GALNT13, AMPH, DKK1, NUDT16L1, DHCR7, REXO2, NGB, H4C8, CIDEB, DACH2, HNF4A, CA14, SORBS1, RSPH14, TNFRSF21, ZNF438, HOXA11, FBXL7, CDC20, LRRC8C, YPEL2, ADAMTS12, CXCL2, PFKFB3, SLC4A8, C11orf52, JAZF1, NANOS1, PTGES, SORBS3, CDC42EP2, KCNT1, PROSER2, OLFM3, CSDC2, FSCN1, WDR77, HMGCR, ZP2, KCNJ16, CACNA1E, JAKMIP1, PPIF, CHAF1B, GCA, MARVELD3, ENPP1, TMPRSS11F, CCN4, ANGPTL4, CRHBP, VMO1, ELOVL6, ADAMTS19, TNFAIP2, CDK6, ZNF567, NPPC, GABRD, RACGAP1, TRHDE, MASTL, E2F2, SGSM1, UBE2S, UTP20, TMEM144, LHFPL1, FANCA, C2orf72, STEAP1, CD96, RNPEP, CBX2, RASD1, WDR4, CEMIP, ALDOB, NNT, H2BC11, PIBF1, WNT16, ZNF697, CKS2, ACLY, GOT1, CHAC1, MYBL2, SPC24, GDF10, HAPLN1, ST6GALNAC4, ALDH3A1, VWA8, REM1, PPL, TMEM108, NR4A3, SUCNR1, ESPL1, PDZK1, FAM110A, PIGR, MAP6, CHST3, KRT7, EFTUD2, HSPB8, ARHGEF28, LRRC18, ATP6V1E2, ALKAL1, CYP51A1, GRB7, SMAD6, CENPT, TNFSF13B, NPPB, PSMB8, TMEM52, EMILIN1, PTN, P3H4, HYOU1, CTSF, NOVA1, EFS, TMED3, PLD4, BOLL, LYAR, CCNO, RRBP1, EPDR1, DLG2, GRB14, FBXL3, PTAFR, AGR2, ALOX15, GINS3, TCF24, NPDC1, CCNA1, TCF7, CSRNP3, SMC4, IL1RAP, GABBR2, MYO7B, HGF, TDRD9, ADAMTS6, KHDRBS3, C6, RYR2, MAD2L2, CDC20B, ISYNA1, SLC39A7, FOXQ1, IL21R, CHP2, APLP1, TRPC5, LURAP1, SLC46A2, PDIA4, CDH11, NMRK2, ZNF385C, THBS1, PDGFA, POSTN, CNR1, NAV1, ADAMTSL4, KCNC2, F2RL3, KIF2C, MILR1, GNL3, PRDM8, ANKS1B, PTGES3L, SLC22A2, KCNS2, MRTO4, CHAF1A, KREMEN2, OSGIN1, MID1, KIF9, NLN, LMAN1L, MYC, AGRN, OVGP1, THPO, CA2, BPIFA1, ST6GALNAC1, PPP1R9B, CCNF, DPP6, CD209, LPAR1, GFAP, PTPRS, SNX22, CREB3L1, THSD7B, POMGNT2, PDLIM4, RPN2, ADAD2, LHFPL2, KLRG2, CLIP4, FBN3, PLD5, DPYSL3, ARSI, LAMA3, SPATS1, PPP1R14D, SAMSN1, NCAM1, SHCBP1, NOTUM, SORCS2, CALR, GFY, NUP210L, HMGCLL1, EGFL6, SELENOM, MAP4K2, PCDH7, LSS, RHEBL1, MCTP1, TRAIP, RBBP8NL, FGFR4, HID1, NKD1, PGAM2, KIF3B, MCAM, RIPOR3, ETV5, FKBP4, RRS1, DSC1, RRAS, CYP1B1, ST3GAL2, YPEL1, ZNF18, SPARC, ASB2, ANKAR, AKAP4, C2orf80, FILIP1L, ADGRG5, ARMC6, SMOC1, PLXNB3, GPR63, ECT2, SCUBE3, SV2C, AREG, TRPM1, VASH2, JCHAIN, GADD45B, F2RL2, MMP2, PALM2AKAP2, CENPW, UNC5A, VAV3, ASTN1, RLBP1, UCHL1, LRTM1, PRRG3, LIFR, IQUB, PDIA3, EXOSC5, SDC1, PTH1R, AQP8, ABHD5, LAMB1, HTR2A, BRINP1, IL22RA1, ATRNL1, EPHA3, EFNA1, GALNT6, DRD3, RGS5, CHADL, TMEM45A, MIS18A, CNGA3, PACSIN1, KMO, SLC2A5, RNASE1, TMPRSS9, NPR2, NCAN, IHH, PLTP, PPP1R14B, SQOR, GADL1, PTPN5, SGO2, G0S2, INSIG1, SALL1, KPNA2, PON3, XK, SLC9B2, EIF4EBP1, ST3GAL6, NPM3, FZD9, ASMTL, RBM46, LIN7A, POLE, CBLN2, ESPN, YJEFN3, SYVN1, ADAM33, AMER1, LRP11, ANKS4B, LDB3, NALF1, RUNX2, HOXD3, COL4A6, SMPDL3B, MYOM3, FAM111A, EGF, GCNT7, DLGAP2, NFKBIZ, DEFB127, CRYBG2, CDH3, NUPR1, FGF13, CPB2, AJUBA, SGK1, TINAGL1, GPX6, MFGE8, ITGA5, CELSR1, DRD1, ASB4, INPP4A, NT5C1A, UNC93A, KIF12, ADGRB2, SFRP2, C4A, FBLIM1, KIF20A, SLC34A2, PDGFB, TGM5, SRL, SCN1B, COL4A5, PON1, ESM1, CALD1, SACK1D, E2F1, AQP5, METRNL, TGIF2, SERPINA1, PALLD, ADAMTS9, EPHA7, MYLIP, SOX7, ORMDL1, H2AC6, GXYLT2, CAV1, CA3, RFC4, HES4, ADIPOQ, FAXDC2, OVOL2, NOXO1, PNCK, KITLG, F7, GPX1, OPRK1, FMO3, XPNPEP2, FMOD, DEPP1, HCAR1, TSPO, NRCAM, MYH7, ST8SIA5, EFNA4, RIMS2, IKZF1, STAC2, STK39, ADAM19, TOP2A, PTPN13, PAPPA, TPX2, C7, DRAXIN, ANKRD53, APOA1, DBH, ACAT2, GRM8, COL12A1, DOCK6, GGT5, IBSP, LAMC3, LAMA4, ANO5, GDNF, ALOX15B, TK1
